Source: Rummagene, which extracts columns of genes from supplementary tables. Genes are given as human symbols even where the study used another organism, and not in the table's order.

Genes (11): ACAP2, KAT7, NAXD, USP9Y, SYTL2, MAPT, GABRG3, BMS1, TXNDC15, TNRC6B, SULF1
Column: 40064_2016_3728_MOESM1_ESM.docx-5-Gene

Paper: PMC5174016
